Paper: PMC12657063
Source: Rummagene, which extracts columns of genes from supplementary tables. Genes are given as human symbols even where the study used another organism, and not in the table's order.

Column: v1.xml-Table_3-Gene
Genes (6): ARID2, NRAS, ATM, TP53, TERT, BRAF
